Gene lists read by software from the paper's tables and supplementary files (Rummagene). Names were converted to human gene symbols, whatever the organism studied; row order is not kept.

Genes (41): LRTM3, CD40, ABCA12, ABCA13, ABCC2, ACVR1B, CCDC150, ABCB1, ADAM21, ADGRA2, ABCC12, CCR4, ADGRV1, CARM1, CCN6, ADGRG4, ACVR2A, CCND2, ACD, CBFB, CCND3, CD274, CCNE1, CCND1, AK6, POLR1G, CCL25, AFF1, CASP8, ABL1, DICER1, CARD11, CD276, ACBD5, ADPRH, DIS3, ADAMTSL1, ABL2, CALR, CBR3, CBL
Column: sj-pdf-2-tam-10.1177_17588359261484310.pdf-0-ABCA10

Genes (41): CD86, CD80, AKT2, CDK5, ARHGAP32, ANK3, CDK6, CDH11, ARAF, CDK4, ALOX12B, CDK5RAP1, CDH8, CDC73, ALK, AMER1, CD79B, AKT1S1, CDK12, APP, AP5M1, CDH5, APEX2, DUSP4, CDH1, CD79A, APC, CDK2, CDK7, AR, CDA, ANKLE1, APOB, CDK1, CD93, AKT3, DTD1, ANK2, CDH2, ARID1B, ARID1A
Column: sj-pdf-2-tam-10.1177_17588359261484310.pdf-0-AKT1

Genes (41): ATM, CHEK2, ASXL1, CDKN1B, CFAP46, CHD4, ARRB2, AXL, AXIN2, CHD2, AXIN1, AURKC, CHEK1, CELSR3, BAK1, ERBB4, CEBPA, CDKN2A, CDK8, B2M, AURKB, ATR, ATRX, BAP1, B3GNT4, CDKN1A, CPAP, CEP290, CDKN2C, CIC, CFTR, CDK9, CDKN2B, CDS1, ERBIN, CDX1, AURKA, ARID5B, ASTE1, ATP13A3, ARSG
Column: sj-pdf-2-tam-10.1177_17588359261484310.pdf-0-ARID2

Genes (41): CTCF, CILK1, CREBBP, BLM, CMTM3, BDKRB1, COBLL1, BEND3, CTNNA1, COL21A1, COP1, BIRC3, CSF1R, BCL9L, BIRC5, CRKL, FAM149B1, BCOR, BCL11A, BCORL1, BCL9, BAX, BCL2, COPG1, COL14A1, COL22A1, BCL2L1, CSF3R, CRTC1, CTLA4, BIRC7, BMPR1A, CTNNA2, CLDN18, BIRC2, BCL6, CSMD1, CLUL1, BCL11B, FAM170B, BCLAF1
Column: sj-pdf-2-tam-10.1177_17588359261484310.pdf-0-BARD1

Genes (41): CYP19A1, CYB5A, BRIP1, BRD4, BRCA2, CYBA, DDX5, CYLD, BRAF, CYP2C19, BRD8, DHFR, DIABLO, BTK, DDN, CYP2B6, BBLN, CTNNB1, C1QBP, BTG1, DDR1, CYP2D6, C22orf23, BRCA1, CACNA1E, BUB1B, C1QTNF5, DHX8, CXCR4, BPTF, FGFR1, BSND, C8orf34, CUL3, DAXX, FGFR2, CUX1, DDR2, BRPF3, DCLRE1C, CACNA1A
Column: sj-pdf-2-tam-10.1177_17588359261484310.pdf-0-BNC2

Genes (20): KEAP1, GCNT4, GLRB, GATA3, GDF10, GLIS2, GATA2, GATA4, GLI1, GALNT14, GATA6, FSIP2, FZD10, FUBP1, GLMN, GLRX2, GGT1, GLRX, FRS2, GALNT12
Column: sj-pdf-2-tam-10.1177_17588359261484310.pdf-1-FRG1

Genes (20): GSK3B, HADHB, GRM3, GSTA1, GREM1, GYPB, HAUS2, GSTP1, LATS1, GRM7, HDAC1, GPSM3, GOLGA6L2, GNA13, GNAQ, GZMB, H3-3A, GNAS, GRIN2A, HDAC2
Column: sj-pdf-2-tam-10.1177_17588359261484310.pdf-1-GNA11

Genes (20): HIPK2, HNF4A, HRAS, HMCN1, HIVEP3, HTRA1, HNF1A, MAGI3, HIF1A, HMGB1, HSPA5, HSPB1, HGF, ID3, HOXB13, HSP90AA1, H1-2, HSP90AB1, HYDIN, HMGB3
Column: sj-pdf-2-tam-10.1177_17588359261484310.pdf-1-HDAC9

Genes (20): IL4R, IL10, IGF1, IGF2R, INPP4B, IGF2, IL2RG, IGF1R, IDH2, IL12RB2, MBD1, IL7R, IL13RA1, IKBKE, INHBA, IKZF1, IRF1, IL17F, IKBKB, INSR
Column: sj-pdf-2-tam-10.1177_17588359261484310.pdf-1-IDH1

Genes (20): IRX4, JPH4, JAK1, KDM6A, ITIH5, JAG1, IRF2BP1, KDM5A, IRS2, KCNJ8, KDR, JAK2, IRS1, IRF4, KCND3, MORC4, ITFG2, JAK3, JUN, KDM5C
Column: sj-pdf-2-tam-10.1177_17588359261484310.pdf-1-IRF2

Genes (17): DNAL4, DPYD, DNAH9, DNAH5, DNMT3A, DNMT1, DNAH11, DOT1L, DNAJC3, DNMT3B, DST, DROSHA, DOCK9, DNAH10, DOCK2, DNAH2, DNAH7
Column: sj-pdf-2-tam-10.1177_17588359261484310.pdf-2-DLL1

Genes (17): EPCAM, EGFR, EPHB1, ERBB2, EPHA4, EPHA2, EML4, EP300, ERBB3, ELOC, EED, EMSY, EPN2, EPHA5, EPHB6, EPHA3, EPHA7
Column: sj-pdf-2-tam-10.1177_17588359261484310.pdf-2-DYNC2H1

Genes (17): EZH2, ERG, ETV4, ETV1, EYA4, EVC2, ERCC3, ETS1, ETS2, ETV5, ETV6, ERCC4, ETNK1, ERRFI1, NIBAN2, ERCC2, ESR1
Column: sj-pdf-2-tam-10.1177_17588359261484310.pdf-2-ERCC1

Genes (17): FANCG, FGF3, FBXW7, FANCD2, FANCC, FANCB, FANCA, FAT1, FANCF, FAT3, FGF4, FANCE, FANCL, FGF19, FAT4, FBN2, FCGBP
Column: sj-pdf-2-tam-10.1177_17588359261484310.pdf-2-FAM46C

Genes (17): FREM2, FPR1, FOXO1, FLI1, FOXL2, FOXM1, FOXA1, FLT1, FLT3, FH, FIP1L1, FGFR4, FOXP1, FKBP9, FLG, FLCN, FLT4
Column: sj-pdf-2-tam-10.1177_17588359261484310.pdf-2-FGFR3

Genes (24): GATA4, GLMN, GLRB, KIAA0586, GLI1, FUBP1, GGT1, GALNT12, GATA6, GALNT14, GDF10, GATA3, KIAA2012, GATA2, FSIP2, KISS1R, FZD10, KIAA1549L, KIT, KEAP1, GCNT4, GLRX, GLRX2, GLIS2
Column: sj-pdf-2-tam-10.1177_17588359261484310.pdf-3-FRS2

Genes (24): GNAQ, GREM1, GPSM3, GRM7, GRM3, LBR, H3-3A, HDAC1, GSK3B, GSTP1, LATS2, LATS1, GOLGA6L2, GRIN2A, GZMB, HDAC2, LAYN, LIG3, GSTA1, HAUS2, GYPB, GNAS, HADHB, LEPR
Column: sj-pdf-2-tam-10.1177_17588359261484310.pdf-3-GNA13

Genes (24): MAP2K1, MAP2K2, MAGI3, HIPK2, HIVEP3, HMGB1, HSP90AB1, HMGB3, HIF1A, H1-2, HMCN1, HSPB1, MAML2, HTRA1, MALT1, ID3, HSPA5, MAP1B, HSP90AA1, HNF1A, HNF4A, HRAS, HOXB13, HYDIN
Column: sj-pdf-2-tam-10.1177_17588359261484310.pdf-3-HGF

Genes (24): INPP4B, MBD1, IGF2R, IGF2, IL12RB2, IL7R, MDN1, IL13RA1, MDM4, IL4R, INSR, IRF1, IL2RG, IGF1, MDK, IKBKE, IKZF1, IL17F, MCL1, MDM2, INHBA, IKBKB, IGF1R, IL10
Column: sj-pdf-2-tam-10.1177_17588359261484310.pdf-3-IDH2

Genes (24): KCND3, MSH2, IRF4, KDM5A, JAG1, MORC4, KCNJ8, JAK2, IRS2, MPL, JPH4, JUN, ITFG2, MRC2, MRE11, KDR, IRS1, JAK3, KDM6A, ITIH5, KDM5C, IRX4, MSH3, JAK1
Column: sj-pdf-2-tam-10.1177_17588359261484310.pdf-3-IRF2BP1

Genes (19): NDUFV2, NEDD4L, NF2, NBEA, NEB, NCOA1, MYCN, PMS2, NF1, NELL2, NFKB1, MYD88, NBPF20, MYCL, NEGR1, NCOA2, NBN, NFE2L2, NEURL1B
Column: sj-pdf-2-tam-10.1177_17588359261484310.pdf-4-MYC

Genes (20): NR1I3, NRAS, NOTCH4, NT5C2, NOL3, NRG1, NID1, NOTCH1, NPM1, NOTCH3, NSD3, NSD1, NTRK1, NFKBIA, PRMT1, NKX3-1, NTRK2, NKX2-1, NTRK3, NOTCH2
Column: sj-pdf-2-tam-10.1177_17588359261484310.pdf-4-NFKB2

Genes (20): OTOS, NUP93, PAX8, PAK2, PAX3, OLFM1, OSGEPL1, PAX5, PALM, PAK3, PALB2, NUP214, RAB10, PARP1, PAK5, PBRM1, PAX7, OR4C5, PAK1, OBSCN
Column: sj-pdf-2-tam-10.1177_17588359261484310.pdf-4-NUP153

Genes (20): PDE4DIP, PCDHA5, PCDH17, PDPK1, PCDHA1, PDCD1, PDGFRA, PCMTD1, PDGFRB, PGAP3, PGR, PCDH15, PCBP1, PCLO, PCNX4, PDK1, PDCD1LG2, PCDH11Y, PCED1A, RB1
Column: sj-pdf-2-tam-10.1177_17588359261484310.pdf-4-PBX1

Genes (20): PIK3C2A, PIM1, PIK3R2, ROS1, PIK3R3, PIK3CD, PLCG1, PIK3R6, PIK3CA, PLS1, PLK1, PIK3C2B, PIK3C2G, PLAG1, PMS1, PIK3CB, PIK3CG, PLK2, PLCG2, PIK3R1
Column: sj-pdf-2-tam-10.1177_17588359261484310.pdf-4-PHOX2B

Genes (40): SLCO1B1, SF3B1, PRKAR1A, PRKDC, TOP2A, TNK2, SETDB1, PRKCB, PRKD1, TNFRSF14, TNS1, TOP1, SDHD, SDHB, TNFRSF4, SH2D1A, SLC22A2, SLC31A1, PRDM1, TOMM20L, SGK1, SFRP4, PRG4, TOP2B, PRKCI, SEMA3C, TOPAZ1, SLC20A1, PRKN, SDHC, TP53, SLC35A1, SLC22A9, SLC1A4, SKIL, SETD2, TNFAIP3, PREX2, SLCO1B3, TOX4
Column: sj-pdf-2-tam-10.1177_17588359261484310.pdf-5-PPP6C

Genes (40): TSC2, PXDNL, SMARCA4, PTPRS, PTPN1, TRMT5, PTK2, SOX11, SMURF1, SMO, TSHR, PTPRC, SLIT2, TTN, SOX3, SMARCB1, TSPAN8, TSPOAP1, PTPRT, SOD2, TRRAP, SLIT3, TSPAN31, SNX25, SOX9, SOX17, TRPM8, SMAD2, PTPN11, TRPC4, SOX10, QKI, PTPRD, SMAD3, SOCS1, TSC1, SOX2, SOS1, SMAD4, TRIM8
Column: sj-pdf-2-tam-10.1177_17588359261484310.pdf-5-PTGS2

Genes (40): SSTR3, SRSF5, STAT3, RARA, SPSB2, RAF1, STAT4, SPINK6, STAT1, RAD54L, VHL, SSTR2, VRK2, SPEG, RASA1, RAVER2, VTCN1, SRSF2, VPS9D1, USP42, STAG2, STXBP2, USF3, RALGDS, VWF, STK11, SSTR1, RAP2C, RARB, SSTR5, USP21, SPEN, STARD9, SRC, VEGFA, RAD52, STK36, SPOP, UNC93A, USP9X
Column: sj-pdf-2-tam-10.1177_17588359261484310.pdf-5-RAD51D

Genes (41): ROBO1, SUZ12, TET1, XRCC6, TEK, TBC1D17, XRCC2, XRCC5, SUV39H2, TCF7L2, XRCC1, RHOA, SUMO1, TAF1, XPO1, SUFU, RIT1, SYNE2, TBX3, YAF2, RNF2, XIRP2, TDG, YIPF2, TAF1L, TCF7L1, SYK, TERT, RNF43, XPC, ZAN, RIOK1, RNASEL, RICTOR, YTHDC1, YAP1, TCF3, RIMS2, TAF9B, TANC1, SYNE1
Column: sj-pdf-2-tam-10.1177_17588359261484310.pdf-5-RHEB

Genes (36): TET2, TGFBR2, SACS, ZNF90, RYR3, TNC, TNF, ZNF469, ZNF521, TEX15, TGFBR1, TMEM41B, ZNF248, TMEM156, TGFB2, TIMM44, SCAP, ZNF703, SART3, TIMM8A, TLE1, TGFB1, RYR2, TMPRSS2, SCN8A, TMC7, TFE3, ZNF384, TG, TGFBR3, TGIF1, SDHA, TMEM87A, SCN10A, SDCCAG8, ZNF217
Column: sj-pdf-2-tam-10.1177_17588359261484310.pdf-5-RYR1

Genes (14): NEB, VWF, FAT4, LRTM3, ARID1A, ZNF469, PIK3CA, XIRP2, SPEG, CEP290, ATM, ZFHX4, TCF7L2, KMT2D
Column: sj-pdf-4-tam-10.1177_17588359261484310.pdf-0-SYNE1

Genes (14): SACS, PRRT2, BPTF, LRP2, HNF1A, TTN, CEP290, FBXW7, SYNE1, ZFHX4, BLM, ARID1A, APC, PIK3CA
Column: sj-pdf-4-tam-10.1177_17588359261484310.pdf-0-KRAS

Paper: PMC13530517
